Gene lists read by software from the paper's tables and supplementary files (Rummagene). Names were converted to human gene symbols, whatever the organism studied; row order is not kept.

Genes (190): ASPHD2, APOL4, SLC26A8, DDIAS, RPH3A, OSCAR, SECTM1, GBP5, GRN, SDC3, CD163, HJURP, TMEM121B, BIRC5, SMPDL3A, PFKFB3, SLC37A2, FCGR1A, SPOCK1, PLA2G15, SCO2, NTSR1, C1QB, CTTNBP2NL, CLEC5A, RMI2, SIGLEC16, KIF4A, MTCL2, BMX, ITPRIPL2, NIBAN2, PARD3, OAS1, KIF24, GUCY1A1, VASH1, PADI4, REEP1, STARD8, CCNE1, TRIP13, CYP1B1, SH3RF3, LRP1, ABCG1, RAB39A, LGALS3BP, KIFC1, TOR4A, PSTPIP2, MKI67, MMP9, TRAPPC5, GRIN3A, RNF24, NRG1, FBN2, SORT1, TIFA, PLA2G4A, KCNN3, ABCA1, SEPTIN4, ASGR2, TMEM252, SLC6A12, KLHDC8B, NDN, TNFRSF17, AIM2, SLC46A2, DUSP3, MYOF, RRM2, EMILIN2, PKMYT1, GPBAR1, GBP6, S1PR3, PRRG4, CCR2, ZNF205, TLR7, SLC2A3, VCAN, TMEM150B, BACE1, HMGB3, CDCP1, MZB1, KCNJ2, CDC6, LMNB1, SERPING1, RGL1, TNS3, SEMA6B, SH3PXD2B, FGF13, MT2A, KLHDC7B, CLSPN, JAG1, TRIM7, C2, PLA2G4C, SASH1, MELK, EPB41L3, SYP, CETP, TMEM92, ADCY3, CEACAM1, SMARCD3, RUSC2, MAFB, C1QA, DYSF, SLAMF8, ANLN, ARHGEF17, LOC124904411, CD300E, SIRPD, PML, CLEC6A, RTP4, IGF2BP3, ACVRL1, GBP4, LAMB2, ZBTB3, HPSE, SBNO2, H2BC12L, LHFPL2, CACHD1, BATF2, SCARF1, TNFSF15, MTARC1, APOL1, GPR27, TCN2, NOD2, GBP1, STAB1, SRC, RAB19, CYBB, MATCAP1, FZD2, SLC49A3, DLG4, CD274, SOCS1, STON2, ANKRD22, KIF18B, ITGA1, APOL6, TMEM106A, FRMD3, MGAM2, TRPM2, TOP2A, ANO5, PPP1R3D, NDST1, PADI2, RTL5, DHRS9, MAP1A, PRUNE2, MCEMP1, BHLHA15, GLDC, LMTK2, MAPK14, PCYT1B, C1QC, EPSTI1, SOWAHD, WARS1, CDKN2B, FLVCR2, HK3, TRIM36
Column: 12859_2024_6022_MOESM6_ESM.xlsx-Whole_PTB_HC_GENESUP-X

Genes (190): MAPK14, TRIP13, RPH3A, NDST1, SBNO2, SLC49A3, JAG1, TRIM36, DHRS9, STARD8, PFKFB3, GRN, C1QA, TMEM252, MGAM2, SLC37A2, STAB1, PLA2G15, ITPRIPL2, GPBAR1, CDCP1, PADI4, SIGLEC16, APOL1, SH3PXD2B, LMTK2, CACHD1, BMX, SH3RF3, LGALS3BP, GBP4, TNFSF15, MELK, BACE1, FZD2, SORT1, KIF4A, TRPM2, ITGA1, PADI2, TMEM106A, SLC2A3, AIM2, CLEC6A, SOCS1, SERPING1, CCNE1, CDC6, MYOF, GRIN3A, TCN2, APOL4, HMGB3, BHLHA15, LAMB2, ZNF205, KLHDC7B, GBP5, TOR4A, DDIAS, FGF13, ABCA1, NIBAN2, KIFC1, TMEM150B, SASH1, RTL5, LRP1, GLDC, MMP9, REEP1, GPR27, PCYT1B, NDN, HK3, MTARC1, CYBB, MKI67, EPB41L3, MZB1, FLVCR2, SIRPD, CCR2, SECTM1, SOWAHD, TMEM92, OSCAR, ARHGEF17, SCARF1, SMPDL3A, NTSR1, CD300E, IGF2BP3, DYSF, HPSE, TNFRSF17, KIF18B, CLEC5A, RMI2, BATF2, PLA2G4A, KIF24, ABCG1, CD274, SCO2, ACVRL1, ANO5, DUSP3, VCAN, TNS3, EPSTI1, PRUNE2, CETP, LMNB1, SEPTIN4, FRMD3, RNF24, MT2A, PLA2G4C, FCGR1A, RRM2, TIFA, SLC6A12, C1QB, ANLN, ZBTB3, S1PR3, H2BC12L, NRG1, RUSC2, PRRG4, LOC102723407, GBP1, GUCY1A1, TOP2A, NOD2, KCNJ2, PSTPIP2, SDC3, TLR7, TRIM7, RTP4, PARD3, STON2, SPOCK1, RGL1, KCNN3, EMILIN2, RAB19, HJURP, ANKRD22, ADCY3, VASH1, BIRC5, CD163, MATCAP1, TMEM121B, OAS1, ASGR2, SRC, SEMA6B, SYP, MAFB, CYP1B1, LHFPL2, SLC46A2, C2, FBN2, PPP1R3D, SLAMF8, PKMYT1, CLSPN, CTTNBP2NL, SLC26A8, KLHDC8B, MTCL2, MCEMP1, GBP6, PML, SMARCD3, CEACAM1, APOL6, RAB39A, C1QC, TRAPPC5, MAP1A, DLG4, WARS1, ASPHD2, CDKN2B
Column: 12859_2024_6022_MOESM6_ESM.xlsx-Whole_PTB_HC_GENESUP-Gene_name

Genes (160): NKX3-1, APOBEC3H, EPHX4, CLDND2, PYHIN1, C1orf21, LYVE1, MYBL1, BFSP1, GZMH, HOPX, TLR3, ICA1L, PRKG2, GLB1L2, CD3D, CA11, NAP1L5, NR4A2, LGR6, SPIN2B, PDGFD, COLGALT2, RGS1, DZANK1, APOBEC2, CDHR1, NKG7, CENPV, ERBB2, LRRC43, SPTSSB, C4BPA, B3GAT1, EGR3, MORN3, GZMA, CAMK2N1, METAP1D, CCL3L3, CCDC7, EBF4, RGS9, CCL4, AKR1C3, WNT10B, BMERB1, SGSM1, GZMM, TGFBR3, XCL2, GZMB, G0S2, LYRM9, PP2D1, XPNPEP2, CIMAP2, LINGO2, C5orf63, AGAP1, TBX21, CFAP184, DUSP8, ADGRG1, PPP2R2B, ENPP4, NMUR1, F2R, ZNF683, C19orf84, NINL, CTSW, SFN, FRMPD3, PON2, AFAP1, TTC16, HERC3, ADGRG5, ELOVL6, RPL39L, PTCH1, DUSP2, KCNK17, PTGDS, PDZD4, KLRF1, DUSP1, PRSS23, FGFBP2, S1PR5, MCOLN2, FCRL3, SLFN12L, LAMA2, CNTNAP3C, PTGS2, ENPP5, NCAM1, LILRA4, GRIK4, FEZ1, FOSB, PROCR, XCL1, CAPN12, MLF1, SLC27A5, KIR2DL3, MATK, MICU3, EDARADD, CACNA2D2, PTGDR, KLRG1, SPON2, DES, SLC4A4, CD160, SPAG16, CLIC3, UBXN10, KLRC1, SPIRE2, DDIT4, LGALS9B, NCR3, RHEBL1, DTHD1, CXCL8, COL6A2, TPRG1, PRF1, KLRC2, FCRL6, LYPD2, CRYGS, PLCH2, CARNS1, SH2D1B, SAMD3, KIF19, KIR2DS4, ST8SIA6, AREG, BSPRY, KLRB1, CCL4L2, SMKR1, CCDC24, KLRD1, GNLY, CD69, ADGRB2, WDR83, PODN, MREG, GNMT, CMC1, TMPRSS3
Column: 12859_2024_6022_MOESM6_ESM.xlsx-Whole_PTB_HC_GENESDOWN-X

Genes (162): TMPRSS3, EDARADD, CLIC3, NKG7, CLDND2, GNMT, KLRF1, ADGRG5, ENPP4, C1orf21, ZNF683, LAMA2, CXCL8, CMC1, LYRM9, SFN, NR4A2, KLRB1, PP2D1, DDIT4, MYBL1, XPNPEP2, PDGFD, PRKG2, CCL3L3, PYHIN1, DZANK1, COL6A2, KLHL23, F2R, CACNA2D2, CARNS1, TTC16, PTGDR, C4BPA, CCDC24, AREG, PRSS23, KIF19, RPL39L, ICA1L, SPAG16, LGALS9B, FCRL3, LILRA4, PRF1, FCRL6, COLGALT2, SMKR1, GNLY, DTHD1, S1PR5, AFAP1, KCNK17, ST8SIA6, PLCH2, KLRC2, NINL, CA11, CENPV, KLRG1, FEZ1, CFAP184, BSPRY, FOSB, SPIN2B, MORN3, SLC4A4, KLRC4-KLRK1, AGAP1, MATK, LRRC43, CDHR1, SGSM1, PPP2R2B, BMERB1, KIR2DL3, SPTSSB, NCR3, CTSW, SPIRE2, XCL1, CIMAP2, SLC27A5, LYVE1, C19orf84, TLR3, SH2D1B, GZMA, APOBEC3H, BFSP1, B3GAT1, NMUR1, LINGO2, GZMM, CD160, LYPD2, SPON2, RGS1, CNTNAP3C, WNT10B, HOPX, APOBEC2, CCDC7, SLFN12L, PON2, G0S2, KLRD1, C5orf63, NCAM1, CRYGS, ENPP5, PTGS2, DUSP8, ELOVL6, GZMH, FRMPD3, RGS9, METAP1D, HERC3, CCL4L2, GRIK4, GLB1L2, XCL2, CCL4, PODN, ADGRB2, TPRG1, CD3D, LGR6, MREG, MLF1, DUSP2, NAP1L5, SAMD3, TBX21, MCOLN2, CD69, AKR1C3, ADGRG1, KLRC1, PTGDS, RHEBL1, DUSP1, ERBB2, CAMK2N1, PTCH1, NKX3-1, PDZD4, MICU3, UBXN10, FGFBP2, GZMB, EGR3, CAPN12, PROCR, WDR83, EPHX4, DES, EBF4, TGFBR3, KIR2DS4
Column: 12859_2024_6022_MOESM6_ESM.xlsx-Whole_PTB_HC_GENESDOWN-Gene_name

Genes (96): SAMD9L, P2RY14, MX1, FBXO6, LILRA5, IFIT3, RNF213, GBP1, SLC26A8, SDC3, OAS1, ATF3, PDCD1LG2, MAPK14, DDX60, ISG15, C1QC, DHRS9, CD274, IRF7, IFI44L, SCARF1, IFIT2, IRF1, RHBDF2, FCGR1A, GBP4, CMPK2, STAT1, ETV7, IFITM3, STAT2, MT2A, TRIM22, APOL4, LMNB1, MMP9, IFI44, AIM2, APOL6, PLSCR1, TRANK1, GBP5, SORT1, FLVCR2, CASP5, TIFA, IFI35, LIMK2, PSTPIP2, NOD2, LGALS3BP, TAP1, GBP2, FFAR2, BATF2, WARS1, KREMEN1, KCNJ15, APOL1, OAS2, RSAD2, C1QB, OAS3, VPS9D1, LY6E, MYOF, ANKRD22, IFI6, PARP14, SIGLEC1, CEACAM1, SOCS1, DYSF, EPSTI1, TMEM150B, CYBB, PML, UBE2L6, SERPING1, KCNJ2, TCN2, DRC8, CACNA1E, GBP6, TMEM140, OSCAR, SEPTIN4, GPR84, LAMP3, SBNO2, TYMP, FRMD3, RTP4, LHFPL2, SECTM1
Column: 12859_2024_6022_MOESM6_ESM.xlsx-MOFA_model_3_factors_contribu-Unnamed_1

Genes (12): PRSS23, CXCL8, CTSW, KLRF1, HOPX, KLRB1, GNLY, GZMA, MATK, CCL4, GZMH, FGFBP2
Column: 12859_2024_6022_MOESM6_ESM.xlsx-MOFA_model_3_factors_contribu-Unnamed_6

Genes (478): PXDNL, HSPA12A, CFAP20, LDAF1, ATF3, CRIP3, CNTNAP1, LY9, SCD, SBK1, GDPD5, RNASET2, CCND1, FBXO2, CFH, SLC2A3, BTNL9, EPB41L5, ARRDC2, SIGLEC16, OSBPL3, PTPRO, ATG9B, E2F2, NOBOX, MS4A14, ADGRB2, SMPD3, TMBIM1, NLRP11, RASGRP1, EGR3, EPHB6, TNR, SH2B2, GPER1, COXFA4L2, EQTN, PNPLA1, ASAP3, RASGEF1B, ABI3, ITGB2, CACNA1H, EDAR, C1orf54, RNF212, AHNAK2, MAF, ADAM20, BNIP5, CLDN2, BTBD16, SESN3, MNDA, CCDC85C, KCP, CD244, EBF1, RASGRP2, CD83, DPF3, SFMBT2, CD1D, ASPH, RAB36, NRIP1, C7orf57, C12orf42, PYHIN1, BANK1, IL27RA, MGAT4A, BEND7, TMEM191C, CDKN1A, ANKS4B, ANKRD62, PRR36, POU6F1, MGAT5, DNAH3, ANKRD35, H4C3, NR4A1, SDK1, RAB3A, DNAJC5B, FAM177B, ABLIM2, SOCS1, P2RX5, GLA, CASKIN2, TGFA, LIG1, CNTNAP2, RASD2, S100Z, FCRL2, KALRN, NEU4, PLEKHA1, SELENOM, COBLL1, GLRX, EML6, CCDC184, FAM184A, DERL3, PTCH1, GLI1, ANKRD55, SMC6, RGCC, TNFSF9, FHIP1A, KLF7, TIGD3, CAMK2N1, GRK3, MYC, PLCB1, KLHL14, BACE2, H1-3, PEX11G, RRAD, NPIPB11, NBPF3, GPR34, IL22, CPED1, NDRG2, MYT1, PRDM4, PPBP, ZNF804A, BCL2A1, CARNS1, KLF2, LRRC32, AK5, ARHGEF18, VPS37B, OSBPL10, TREML2, SLX1B, SLC4A8, DYNC2H1, SLC14A1, DISP3, WSCD2, TMEM200A, CTSK, VASN, ZFP36, PPP1R14A, TREM2, SNX22, KLF4, AREG, NAB2, VXN, EMP3, PLEKHA6, GALNT12, RHBDL1, ADAM12, TMIGD2, CLCF1, LGMN, SYNJ2, DLG4, CD200R1, TPD52, LY6K, VSIG1, ARHGAP22, ZNF385A, SNTB1, RGMB, CAMKK1, BRME1, FKBP6, HOMER3, USP6NL, GRB14, BCAS1, FUT8, MTSS1, DPEP3, TRPV6, SULT1A3, ASMT, ILDR1, BTN3A3, ZNF532, ELL2, TSPAN15, LHX3, EHF, SIGIRR, TAMALIN, CTH, GALNT9, MGP, FXYD7, ZNF771, PTGER3, SLC25A23, SLC2A14, PPM1N, FOXJ1, RBKS, GRAP2, SULT1A2, TESK2, MAP7D2, CR1, TOB2, INKA1, GPR146, WEE1, RASGRF2, CARMIL3, PDE7A, GNG8, BHLHE40, SMPDL3A, NUCB2, ADAP2, OSCP1, CD5L, JDP2, PTPRG, H1-5, AP3B1, PBX4, CNNM4, HOXB4, HCN2, PLAC8, LAMC3, PCDHGC3, CBR3, MAL, CCDC102A, CR1L, STK31, GPR183, SEMA4B, CHL1, ENC1, PCDHGA12, DNAJC12, CCR6, SYTL4, RASL11A, ABHD1, DUSP8, ZNF185, CD82, RAB25, PYDC2, TMA7B, PTPRB, RHOBTB3, PRLR, LYPD6B, BCL9L, RAB19, SETD7, RNF144B, LKAAEAR1, FNDC5, NIPAL4, JUP, PTPRR, CLIP2, TNK1, AVPI1, NOTCH2, CD22, WNT16, S100B, PKIG, TOR3A, IL1B, SHTN1, FRMD3, TBC1D8, TREML1, JAM3, RIN1, LPCAT1, ITGAD, SLC19A2, IFI30, CRTC3, GABARAPL1, SNED1, RPS16, HEPH, CD274, NCAPH, TMEM88, TMEM273, LOC124906010, SLC37A3, OPTC, P2RY8, NPBWR2, FCRL4, PTP4A1, PTGER4, JAKMIP3, ADAMTS1, FCRL1, PTK2, KCNN3, UPP1, H1-4, RNF135, PHLDB1, RGS13, OSTN, EEIG1, LMCD1, MS4A1, LAIR1, GEN1, NUMBL, IDO2, ENPP7, SLC22A7, NCAM1, KLF3, ISM1, FOXE3, ZNF331, SPMIP1, SNTA1, CD96, DUSP22, RNF157, SLC16A10, TBC1D2B, SPMIP5, SYNPO, DLGAP4, HJV, MAP3K8, ARMS2, NFKBIA, CALD1, CCDC68, PLD4, ACAP3, IQSEC1, IL10, TAX1BP3, RRAS2, UTS2B, RGS6, ESPNL, MTFP1, CA6, LIMA1, JUNB, PFKFB4, JOSD1, RCN3, NR4A2, CASTOR1, NFATC2, TAL2, ZFP36L2, FCRL3, GNGT2, TNFRSF13C, ADGRG5, AKT3, TNFRSF18, NPHP4, SPPL2B, SLC7A8, SIPA1, GLIPR1, PPFIBP2, TUBG2, ZCCHC12, GAMT, NUGGC, MACC1, ATP1B1, POMGNT2, MORC4, MOXD1, KRTAP5-1, MCAM, MAP1B, MMP17, TBXA2R, PLPP5, CYP26A1, GLRA3, ADD3, HES1, GREM2, NXPH4, MOB3B, C10orf105, CORO2B, SAMD13, CSGALNACT1, FFAR1, GLYATL3, SORCS3, MYL9, FAM124A, MCEMP1, CDC50B, PTCHD1, CFAP65, POLH, DMC1, FZD8, SLC14A2, FGF22, FGL2, IRF1, KCNH2, LETM2, ADAM29, ZBTB20, ARHGAP32, SLC34A1, PCSK7, NR4A3, CD86, KCNS1, ITPRIPL1, UBE2E2, KCNS3, INHBA, GPA33, SORL1, SIDT1, CRYBG1, SKIDA1, SIK1, SCARB1, CRYM, DENND3, MAFF, MYBL1, ELFN2, GADD45B, BAIAP3, DOK7, SOX13, ENO4, CD70, NEU1, PDE8A, KLRK1, PAGE5, DSE, SPATA18, FSHR, HKDC1, TCF7, SLAMF1, ERRFI1, VSIR, DLL4, VPS26B
Column: 12859_2024_6022_MOESM7_ESM.xlsx-Whole_Mutated_vs_Unmutated_GENE-X

Genes (477): SLC16A10, MYBL1, LIMA1, ARHGEF18, MYC, NLRP11, ASMT, CD70, INKA1, NAB2, OSBPL10, PTP4A1, STK31, CD200R1, MOB3B, SESN3, LAIR1, DYNC2H1, SIGLEC16, HKDC1, FOXJ1, RASGRF2, ZNF185, EML6, CD86, LDAF1, PPP1R14A, EQTN, LY9, CTSK, CD82, GLIPR1, SCD, GLRX, EHF, KCP, LIG1, DLL4, ADGRG5, C1orf54, SNED1, JUNB, SELENOM, ACAP3, KCNS1, JAKMIP3, PTPRO, ZFP36L2, FCRL1, ADAM12, TNK1, KLF3, CLDN2, CASTOR1, TBC1D2B, NR4A3, SLC34A1, DENND3, PTCH1, CLIP2, EBF1, CORO2B, CRYBG1, RASGEF1B, TCF7, IL22, ELFN2, MAP7D2, CCDC68, KCNS3, NIPAL4, SOX13, MTFP1, PLD4, RCN3, CD22, SLC14A1, BEND7, KCNH2, SNTA1, MAL, TMEM273, SLC25A23, FUT8, KRTAP5-1, AKT3, SEMA4B, CNNM4, CD5L, NDRG2, SLAMF1, SLX1B, ANKRD35, ABHD1, ABI3, NUCB2, CD1D, DLGAP4, POMGNT2, ANKRD30BL, PTGER3, BNIP5, SLC2A14, TNR, DMC1, SORCS3, DSE, EDAR, DISP3, FKBP6, ZNF532, ADAP2, FFAR1, S100Z, CAMKK1, GABARAPL1, CFH, NXPH4, OSCP1, CASKIN2, ADGRB2, PHLDB1, PCDHGA12, HSPA12A, NPBWR2, LGMN, PKIG, RASGRP2, WSCD2, SH2B2, SETD7, EPHB6, SLC7A8, H1-3, OPTC, PTGER4, SBK1, BAIAP3, MS4A14, ISM1, RNF144B, MGAT5, CRIP3, PRR36, BHLHE40, ZCCHC12, CFAP20, GLA, MCAM, RGS6, GALNT12, ZNF385A, NOTCH2, FRMD3, SLC2A3, DNAJC5B, NPIPB11, IL1B, GLI1, FAM184A, UBE2E2, WNT16, TIGD3, CYP26A1, ITPRIPL1, RASGRP1, IDO2, SULT1A2, NPHP4, MYL9, HES1, ZBTB20, CLCF1, KALRN, P2RX5, OSBPL3, ADAMTS1, SKIDA1, OSTN, RAB25, LAMC3, PLCB1, ANKS4B, RPS16, RBKS, H4C3, TPD52, BTBD16, SIGIRR, RRAS2, ERRFI1, CD83, H1-5, AREG, COBLL1, CTH, SHTN1, SNX22, TOB2, NR4A1, MORC4, IQSEC1, MGP, RAB19, PLPP5, ANKRD55, PEX11G, EGR3, ANKRD62, CR1L, CDC50B, TMBIM1, PDE7A, DOK7, RNF212, SPMIP5, SAMD13, SYNPO, TBXA2R, NFKBIA, SULT1A3, ASPH, FHIP1A, PRDM4, CALD1, ASAP3, TUBG2, JAM3, DPEP3, CCR6, VXN, TNFSF9, CNTNAP1, ENO4, ADAM29, SLC14A2, DERL3, ILDR1, PTCHD1, ENC1, MAP1B, LRRC32, ARHGAP32, PPFIBP2, AP3B1, LETM2, TRPV6, HCN2, CCDC184, TREM2, TMIGD2, TESK2, CA6, EEIG1, CRYM, SMC6, LHX3, HJV, PLEKHA6, TAMALIN, NCAPH, TAX1BP3, AVPI1, BRME1, PDE8A, TOR3A, CD274, NR4A2, PPM1N, SPMIP1, GLRA3, NEU4, MYT1, RGCC, ENPP7, BANK1, RNF135, HOMER3, ZNF331, TNFRSF13C, VSIR, FNDC5, CCND1, GRK3, ATP1B1, H1-4, TBC1D8, SLC37A3, GDPD5, NFATC2, FCRL2, DUSP8, E2F2, SORL1, KLF4, RHOBTB3, CACNA1H, PYHIN1, SDK1, MAF, GADD45B, MAP3K8, VPS26B, SIDT1, JUP, RGMB, FAM124A, MAFF, SMPD3, DUSP22, SPPL2B, C7orf57, CCDC102A, ITGAD, RNASET2, NEU1, ELL2, JDP2, VASN, MNDA, NCAM1, FGL2, MCEMP1, INHBA, COXFA4L2, PRLR, KLF2, GLYATL3, CD244, SYNJ2, LPCAT1, SOCS1, SCARB1, JOSD1, FSHR, CARNS1, RASL11A, CHL1, UPP1, BCL2A1, EMP3, ITGB2, GRB14, PYDC2, NRIP1, GPR34, VSIG1, WEE1, GNGT2, PXDNL, TGFA, FCRL3, SIPA1, ATF3, SIK1, C12orf42, POLH, LY6K, CCDC85C, IFI30, PLEKHA1, PBX4, PCSK7, CD96, GALNT9, KCNN3, VPS37B, CARMIL3, PCDHGC3, SLC19A2, LMCD1, TMEM88, MOXD1, KLRK1, GPA33, IL10, ARHGAP22, CDKN1A, HEPH, DLG4, PTK2, CAMK2N1, CFAP65, FAM177B, EPB41L5, GPER1, RGS13, MTSS1, FXYD7, FOXE3, ABLIM2, SLC4A8, PNPLA1, GRAP2, HOXB4, POU6F1, P2RY8, PTPRG, ZFP36, AK5, GPR146, TNFRSF18, FBXO2, RAB3A, MACC1, SFMBT2, ATG9B, NUGGC, NBPF3, UTS2B, TMEM191C, NOBOX, RASD2, SMPDL3A, KLHL14, DPF3, IRF1, PTPRB, ZNF771, BCAS1, CNTNAP2, AHNAK2, ESPNL, NUMBL, MGAT4A, PTPRR, BACE2, SNTB1, DNAH3, GPR183, USP6NL, MS4A1, PFKFB4, PAGE5, RIN1, IL27RA, CR1, GEN1, SPATA18, TSPAN15, FCRL4, ARRDC2, ADAM20, DNAJC12, CBR3, ADD3, GNG8, BTN3A3, SLC22A7, LKAAEAR1, S100B, PPBP, C10orf105, CPED1, FZD8, TMEM200A, GREM2, LYPD6B, PLAC8, TAL2, ZNF804A, RRAD, GAMT, ARMS2, FGF22, RNF157, CSGALNACT1, RAB36, RHBDL1, CRTC3, SYTL4, BTNL9, TREML1, BCL9L, KLF7, MMP17, TREML2
Column: 12859_2024_6022_MOESM7_ESM.xlsx-Whole_Mutated_vs_Unmutated_GENE-Gene_name

Genes (1138): PTK6, LAG3, H2BC15, GIMAP8, SDC1, RRBP1, POU2AF3, HJURP, MCF2L2, MEST, MANSC4, ZNF470, ETV5, INSM1, SPACA6, TCP11, LDB2, SOWAHC, PIK3R3, KLK3, GSDME, NPW, TLCD2, SCN11A, MSRB2, TLE6, PSD3, KDELR3, RGS7, TMEM151B, ACKR2, PI15, NINL, WDR49, CEP295NL, JPH3, MST1R, TAS2R42, ASAH2, FGFR1, B3GALNT1, C10orf67, OR2L13, PAPPA2, MEFV, BRSK2, LTBR, RRM2, H2BC11, DDI1, KLK4, MND1, PIWIL4, FKBP9, TRO, SPIN4, E2F8, NUDT12, MELK, GPR63, DPP4, PTPRN2, TRPM4, APBB2, PIF1, PTGIS, LEKR1, PKHD1L1, DUSP26, LOXL3, ATP7B, NOL3, FKBP10, SLC29A1, TSPAN13, ZDHHC15, CNTLN, RASSF8, DNALI1, MDK, NEURL1B, SH3PXD2A, ABCA3, DNAJC6, CIMIP2A, SEPTIN12, RANBP3L, ELOVL7, NSUN7, APH1B, MSTN, CECR2, SLC9A2, CYP2A6, SLC39A12, SPATC1, SEC11C, GLB1L2, CYP1A2, PKMYT1, KLHDC8B, NGEF, NHERF2, UNC5B, L1CAM, DPEP1, ST18, GNAZ, KCTD3, ESAM, GRB7, TEX22, ZAR1, MCHR1, OR2L2, SORBS2, RUNDC3A, CADM4, AVPR1B, DNAJB8, BIK, BSPRY, TFF3, BDNF, ELFN1, SYT13, MYL5, CERS1, ATF5, LRRC37A3, DNMT3L, CTSF, PRDM16, THEMIS2, RHBDF1, PERM1, FRMD6, CHIT1, FAM241B, PGAM4, SPATA17, CRYBB1, LDLRAD2, EPS8L1, DCAF12, MSX1, KCTD12, TSPO, H2BC12, P2RX1, IFI6, MAML3, FGF9, SYT11, ZSCAN1, KIF21A, GCGR, SMIM10, SPR, P2RX2, NUDT3, SLC25A27, GALNT14, FAM50B, MATCAP2, KLK2, TPST1, SEMA5B, TPST2, TMT1B, ARRDC5, ALDH1B1, PLA2G4A, PLEKHA5, IMPACT, SLC35G1, TBX1, MAP1LC3B2, ZFYVE9, CADM3, ALB, EPHA10, PNMA8A, WSB2, C4BPB, WNT9A, GPR52, AKR1D1, DENND2A, GPR37L1, CAVIN1, DGKH, BCL7A, SLC41A2, SHOX2, SPRED2, HES7, FRMPD1, RNF207, S100A2, CDCA7, CPXM1, ARFGEF3, NDRG4, DHRS9, CBLL2, IFNW1, DNAH6, LATS2, TP63, STX1B, IL4I1, TNFSF14, LCA5, ZNF503, CPD, GSX2, ALDH1A3, UBE2QL1, SORT1, FSD1, DOCK3, SLC7A3, LANCL3, CFAP263, LINGO1, PPL, ARNT2, DIAPH3, ELL3, FLNB, H2AC6, C3orf52, IQSEC2, C19orf84, ADAMTS13, ASIP, CACNA1B, PLA2G2D, PDGFRB, ZBTB8A, CLDND2, IGSF3, CKLF, XYLB, IL17RB, PTGR1, ARHGDIG, NETO1, NPAS2, TYMS, SYT8, ZFP92, A1CF, FAM131C, PLXND1, SLC25A21, CD276, ICAM5, MOK, ZAP70, ADAMTS7, PHEX, TMEM38A, UGT2B17, EDN2, PTMS, CELSR2, PLIN4, GJB7, LRRIQ4, WNT3A, TST, AKAP19, FGFBP3, DLX2, PDIA2, ZPBP, SMOC1, PRSS3, BCL2L10, NOS1, SNX33, SOCS6, ULK2, AKAP12, CDC42BPA, PON2, SHISA3, ANO8, WNK4, INSRR, MRO, NOD2, TAS2R43, ERBB3, CDHR5, PKD2, CHODL, PRB2, ARHGAP18, WNK2, PFKP, LRRC75B, IFI44L, GLDN, BMP2K, CPA4, LTK, KIF18B, MAPK15, RPP25, PDZD2, SLC4A3, PHGR1, CPA5, ARHGEF25, MYH16, NDFIP2, TCN2, CEP112, MOCS1, CDHR3, CAV3, MAP1LC3A, MYBL2, CHAD, STAP2, PDC, PNMA2, MLN, NRCAM, LDOC1, OR2B8, THRB, CNPY1, HAVCR1, SORBS1, MTSS2, NKAPL, CDC25A, PRAM1, SPATA7, IPCEF1, MOCOS, PRR11, DNAH10, STPG3, CERCAM, ISL2, NFE2L1, CARD9, SERPINB6, TSPAN9, ZNF559-ZNF177, GAL3ST4, TMEM17, MAGED4, KIF7, SLC34A3, UTS2R, PTHLH, CD38, TSPAN5, RTKN2, FNDC10, IL18, SPESP1, ASAH2B, FAXDC2, PRRX2, STRA8, VDR, KIF5A, IVL, SPMIP2, ZDHHC19, IFI27, LOC124904542, DBNDD1, DUOXA2, RGMA, LDLRAD3, CIMAP1B, TTYH3, STAT1, MYL2, CD8A, LRMDA, MAP2, EGLN3, SPIN2A, PCTP, GRIN1, VSIG10L, RASAL1, CEP170B, PLPP4, CCDC9B, OXTR, LAMP3, PRSS55, RAB43, TMEM54, PLLP, FAM78B, ACTRT3, ARHGAP44, CAMKV, ENTPD3, ITGB5, SLC9A5, TRABD2A, RCOR2, CAV2, GPC2, CACNA1E, FTCDNL1, CMTM1, GIPR, MEIG1, ST6GALNAC3, LHFPL6, REPS2, GFI1, ORAI2, EVA1B, PPM1L, S100A11, C14orf132, GCHFR, ECE2, MYO3A, EFCAB6, TP53I11, SLC12A1, OPHN1, NMB, HOMER2, WDR88, EVA1C, GRAMD2B, TGFB1I1, RNF212B, EMILIN2, CABLES1, IL17C, OTP, WNT11, SLC4A10, SLCO5A1, ARSD, CCDC144A, FRK, ZNF471, NPIPA2, DCDC2, KANK1, CDKL1, AGPAT4, APOC1, HSPG2, CORO6, MYRFL, LRIT2, DNAH14, HYAL3, C1orf216, SPRING1, SAXO3, FBXL8, IFT81, LGALS1, GJB3, MICALL2, PPCDC, TRIQK, TRPS1, TTC39B, ANKRD24, CRYAA, ACVR2A, LGALS9C, EHD3, ACAN, FOXRED2, FAM86B2, SLC45A3, SOWAHB, SAPCD2, NLN, OTOF, CLVS1, CCDC182, TMEM63C, CHRNA7, FANCA, TP53I3, DIP2C, COL20A1, ZNF667, PAX9, CKAP2L, LRP6, GFOD2, KANK2, CPNE8, LIPG, KL, POU4F1, TTC23L, DCBLD1, MYLK, LRWD1, DGCR6, RUSC2, H2BC21, CCDC197, PRRG4, GYPC, VWA2, IGLON5, GAB1, RBMS3, PCLO, GLB1L3, IGFBP6, BMERB1, NPLOC4, ZNF704, ENOX1, GOLGA6B, S100A3, FNBP1L, ADCY3, CAMKK2, KIRREL3, SCNN1A, AGPAT2, TOX2, LRRC8E, LRRC49, MACIR, CACNB3, PMEL, MPP2, KATNAL1, RAB32, DLGAP5, BEAN1, PRODH, CCDC40, PAQR6, SH3RF1, SPATA24, TESC, COMP, KBTBD12, TFAP2A, PAX2, SRRM3, UBXN10, GPSM1, LRRC18, CFAP251, TLCD5, CLEC9A, TERT, FAM174B, MAGEF1, LRRC34, CMTM3, OBSL1, ANXA2, INA, FSD1L, TTLL1, RHCG, LGALS3, HPCAL4, FBN1, UTF1, CYP1A1, SMKR1, RSPO1, CGB3, FGFR3, ARHGEF40, TMEM244, NECTIN2, EPDR1, TSPAN11, CACNG3, TLR7, DNAAF9, WWTR1, CHST6, MSI2, PLEK2, APOL4, KLHDC8A, MNMIP1, DIPK1B, COLGALT2, PPP1R9A, KCNK17, DMD, DCLK2, TGFBR3, HIP1, PARD6G, SLC22A17, BCAT1, ALKBH4, SPMIP7, ALDH5A1, CERS6, TLE1, ADA, TMEM125, TMEM184A, BATF2, TMEM212, ZAN, TRPM8, LRRC9, MINAR1, ZNF521, GOLGA8H, PACS2, TYRO3, MSLN, GLCCI1, SERPINH1, ZNF135, SATB2, CHRFAM7A, SFTPB, CRY1, PPP2R2C, TNFRSF1B, SH2D4A, PKN3, SERPIND1, ATRNL1, P3H3, HS3ST1, FGD4, PLEKHN1, ZNF560, LYPD5, TLR8, ROBO3, C6orf52, PDIA5, LMOD1, CEND1, IFI44, KCNK12, IFNB1, HPN, TRIM2, OR13J1, CLEC3B, POU3F3, DRC4, RARRES2, ZFP28, RGS11, RYR1, MAGI3, CCDC110, LPL, ELOA2, USH2A, PLXNB1, IFITM10, CCDC169, SLC22A31, ARHGAP39, GRN, AKAP7, SAMD7, SLC26A7, COCH, SEPTIN10, MMP14, CDC45, RUFY4, KCNA2, HMSD, PPFIBP1, DLL3, FSTL4, CPM, GPRIN3, NMNAT2, GPT, CSMD1, NT5C1A, CHRNA5, PSEN2, UCHL1, CFAP58, ACVR2B, NRN1, SDC3, ITPKA, PLBD1, CAPG, GALNTL6, KHDRBS3, CRIP2, ANKRD13B, CDHR1, STAC, COL19A1, CPNE6, ZNF311, DPYD, PALLD, JRK, CYP2J2, KIF2C, RCN1, GSTM3, CCSER1, TTC7B, GALNT16, POU2F3, OCA2, TRIM46, RTL6, TAS2R30, AFAP1L2, CD27, IGF2BP1, ABHD17C, PDE6G, CLIP4, HSD3B7, STARD6, MEX3B, YES1, ERICH6, KSR2, RASGRP4, CHRND, LMO3, ZNF780A, PRKCI, CYP46A1, AK4, MYLK3, OTX1, LRRTM2, THAP10, SPATA31H1, DKKL1, ZNF727, TBX20, UCK2, TIAM2, GAGE10, CLCNKA, IQANK1, MUCL3, NR1I2, PTPRF, CRPPA, DPYSL2, PDGFA, TNFRSF8, MAGED4B, NRP2, DAAM2, SOSTDC1, MIXL1, MELTF, ASPM, TPTE2, CHRNA3, GAD2, KIAA1549, ZNF660, AICDA, C9orf152, CACNA1F, OAF, NEGR1, BMAL2, KIF20A, AXL, LMTK1, CCDC42, SIX3, DEPDC1B, CD63, EPHX2, IL15, ENPP6, HIBCH, NSG2, ZNF112, PLA2G1B, SCAMP5, LOC128966744, HAVCR2, TIMP1, PGAP1, CCNA1, BATF3, TMEM198, SLC44A1, FKBP5, HSF4, NKD2, IGLL5, PRELID2, TRIM9, HSPA4L, CDH1, OSBPL5, CDKN2C, HYKK, PLAAT3, RNF24, MID1IP1, CPNE7, GPRIN1, SERPINI2, DLX4, ANKRD65, SPAG6, SPTBN5, CTTNBP2NL, GJB4, NRG1, CCN6, ALK, SLC22A23, CRIM1, INAVA, RGL1, ARPP21, PON1, ANGPT2, ARHGAP42, CASS4, PRKCA, SEC16B, CHPF, HACD1, GATA1, SUSD2, C1QB, GLOD5, P3H4, CACNA1C, GTSF1L, HRK, BTBD18, CASKIN1, MAB21L1, S1PR2, VAMP5, MAP10, JSRP1, BMP8B, FARP1, DNAJB5, TMEM240, CLEC2B, PYCR1, WNT5B, SACK1H, CAV1, PAK1, PLCH2, ANLN, SLC7A11, TPX2, RIMKLB, FAM20C, RGS17, FBXO27, COL8A2, UPP2, CFAP54, ZDHHC11, ZBTB47, KLK1, PLTP, KCNG1, PRRX1, TBXT, PTGFRN, TDO2, GNB4, DSP, LCN15, RNF41, MAPK4, CA9, TGFB2, CDK2AP1, PALD1, SPNS2, SEZ6, USP18, PRR18, CHST3, PNMA6A, ARMCX1, GREB1, DOCK6, PIANP, DDAH1, CTCFL, MPV17L, SCN2A, SLC10A4, ZC3HAV1L, TAS2R8, UGT2B15, GATA6, ETV4, HSPA1L, MTERF2, GCSAM, SERINC2, GGN, KIF4A, CAPN13, PLCD3, COL27A1, RNASE10, GJB5, PINLYP, RNF224, CEP55, PDLIM3, DBN1, FRMD4B, F10, COPZ2, LAMB4, CHAC1, APOBEC3B, SLAMF8, PROB1, DRP2, KCNJ2, SEPTIN3, TWSG1, AQP7, HSPB7, CALML6, REM1, PEBP1, SPIRE2, MANSC1, NPM2, SH2D6, OR2B6, BYSL, ZNF334, APLP2, SIPA1L2, XK, NQO1, FAIM2, PDPN, HYCC1, RHO, A2ML1, HECW1, QPRT, MEIS2, PRRT1, RCAN1, ASPNAT, SAMD11, KRABD2, ADAMTS14, CDHR2, STK33, SPART, CACNB2, CSPG5, SLFN5, ST3GAL4, IFNA21, NFIB, ENOSF1, FXYD6, HSPA6, PCLAF, MKI67, RHOD, DNASE1L3, TYMP, WNT2B, CNR1, ADAMTSL4, SPC25, ELOVL6, LBX2, LILRB4, GCAT, CCL25, SLC1A3, CYSTM1, TMEM178B, ABCG2, ITPRIPL2, MARVELD1, ARMH1, LMO7, NTN4, ADGRG3, CA12, SLA2, ARHGEF10, FRMD5, LDHAL6A, CNNM1, ANK2, GFOD1, PHKA1, NYAP1, C20orf204, KIF23, SBSN, PXN, STAT4, EPB41L1, ATOX1, FAM114A1, GLT8D2, ZC2HC1B, NEURL1, PERP, NECTIN1, HIVEP3, PHACTR2, ZNF462, PTCRA, CCDC167, GRID2IP, ZBTB34, TLN2, MB21D2, PLCL1, GRK1, GPR173, HHATL, ZNF275, PCDH9, MGAT3, PCBP3, CDH20, CFAP161, CYBRD1, MUC16, PAGE2, RIMKLA, UNC13B, ARHGEF4, SPMIP8, GP5, SLC12A8, KLK15, CTTN, DDR2, IL40, CLDN3, L3MBTL4, LRP4, PLEKHG4B, MPP7, PVALEF, GAS2L3, S100A14, LRRC3, FAM167B, KCNQ3, SLC4A11, RAB38, ZNF80, VANGL2, CACHD1, SLC35F1, P3H2, MROH6, TIMD4, STRIP2, IQGAP3, LHFPL4, SMTNL1, XXYLT1, PLD1, MTCL2, HTRA4, COL9A1, TPM2, ERVFRD-1, RTKN, HTRA3, MPST, LY6H, ZNF732, SLC16A4, ROGDI, RAB13, SLC39A14, JHY, TK2, KCNK9, F11, CACNB4, MBOAT1, MAPK12, LIF, BTBD19, ZNF578, C20orf144, RARRES1, LHB, SPC24, KLHL33, SLC16A9, RAB40A, TSPAN1, VSIG10, NOVA1, HAS1, TBL1Y
Column: 12859_2024_6022_MOESM7_ESM.xlsx-Whole_Mutated_vs_Unmutated_GE-1-X

Paper: PMC11721463 (part 1 of 2)
